Paper: PMC11227377
Gene lists read by software from the paper's tables and supplementary files (Rummagene). Names were converted to human gene symbols, whatever the organism studied; row order is not kept.

Column: 2506586.f1.xlsx-S1-Table_S1; 2506586.f2.pdf-0-Huamn_Gene
Genes (14): USP18, IRF1, IRF8, IRF7, IRF3, IL6, IRF6, IRF5, EIF2AK2, IRF2, IRF9, OAS1, IL10, STAT2

Column: 2506586.f1.xlsx-S3-Table_S3
Genes (231): PTGS2, ISCA1, CLCF1, SOCS2, PRMT9, SNUPN, MT1G, TNF, MACIR, GRHL1, NDP, IL1RAP, LPAR6, NR2C1, GPR65, SLC2A1, VAMP1, RIMS3, DNAJA1, FBXL20, RAD51, OVOL1, FAM124A, HINFP, MT1H, BCL9L, NREP, ASB2, FKBP4, TERF2IP, ZNF710, BRD4, CYP1A1, P4HA2, ELAPOR2, MT1E, ATAD2B, MSC, KIT, CPT1A, PALM2AKAP2, IL1A, CXCR5, VLDLR, EEIG2, ZBTB2, CDK5RAP2, PPP2R5D, SLCO4A1, MT1M, SMOX, LHFPL6, CPEB4, ASB13, NQO1, OSER1, IL1B, SNX20, EHD1, TIMM8A, BRI3, CCL2, GALNT18, ANKRD36B, CCNA1, BAG3, MAP3K20, CYP1B1, AIFM2, STK26, CCDC134, TRIM36, PRRG4, SERPINB2, EREG, PDGFB, PXYLP1, PALLD, DGKE, LPAR2, GAB1, TOE1, ATL1, TNIK, MT2A, CRYBG3, ITGB7, HYCC2, PAG1, HHEX, CREB5, RIPK3, TMEM170B, ZNF823, GXYLT1, LRIG1, SS18, HSPD1, GPR35, MCM6, IKZF1, FCAR, ICAM5, RAPGEFL1, XYLT1, SLC2A3, SLC16A6, HBEGF, NRBP1, TEX10, INHBA, ORC6, ARHGAP5, CHST2, IL7, SHF, F2RL1, VEGFA, SLC30A1, PIF1, DNAJB6, ZFAND2A, PPP2R5B, PLA2G4A, TPD52, FRMD6, MYCL, FLT3, LINC02798, HSPA2, EPS15L1, CDC42EP3, ANKRD63, LGALSL, ZC3HAV1L, TENT5A, BTG2, CNKSR3, MT1F, RAB29, LRG1, HCAR3, CAVIN1, HSPH1, CPNE8, PHLDA1, ARHGAP25, RAB40B, TSKU, SCAMP1, NEK4, SLC19A2, CEBPB, E2F7, MT1A, POLH, GOLGA7B, OSGIN1, USP38, SLC38A1, SBDS, CACYBP, CDCA7L, INPP5K, MT1X, ABTB2, RNF217, AHRR, SAMD10, PDE4D, SSBP2, BRMS1L, TAF1, IER3, LMO2, RNF24, MISFA, BCL11A, MDFIC, RHOBTB1, MAP3K5, DCBLD1, SOX4, RBMXL1, ZNF362, KCTD15, SPSB3, SLC25A38, FAM78A, ZFP36L2, THBS1, CREB3L4, CDKN1A, PHF8, THBD, LPAR3, KLHL11, CPEB3, CDC42EP4, SNX9, PGM3, TXLNG, BLOC1S4, SLC61A1, RNF216, AKR7A3, C1orf115, SEMA6B, ARHGAP20, CERK, MYC, KLHL23, ERO1B, ERCC6, SMAP2, SGMS1, ZBTB43, PAQR8, CDAN1, RARG, RGS19, CABLES1, RASL11A, FSIP1, PITPNC1, GPR68, DNAH11, UBA2, CHPF, SGPP1, RAB38

Column: 2506586.f1.xlsx-S4-Table_S4
Genes (20): SLC17A5, NQO1, LPAR2, CHMP4C, TIMP2, LRG1, TRIM39, EREG, PDLIM2, GPR68, ATP6V1H, DIPK1A, HGD, SERPINB2, GARRE1, CDKN1A, STAG3, EVI5, MAP1LC3B, GALNT18

Column: 2506586.f1.xlsx-S5-Table_S5
Genes (1307): LYPD1, EIF3E, PDCD6IP, HSPA9, TIMP3, LRP12, STARD3NL, GABRR2, MT1G, SYF2, FLCN, MGST1, MRPL27, PLEKHM1, ALDOA, FAM32A, PXMP4, GPX4, CHMP5, NACA, EIF3L, TFEC, E2F6, TBCA, PKMYT1, CAMKK2, COPS5, UBE2K, LOC102723475, BABAM2, XRCC5, CNIH1, BRK1, BTF3, FAAP100, MMADHC, INPP5K, HAUS8, PANK3, MRPS17, ATP6V1C1, CCDC88C, PSMD6, SUPT7L, SIVA1, UBE2J2, SUGT1, ATXN7L1, KLF7, LTAP1, CCDC200, CLEC12A, EGF, APOBR, PLEKHG4, RAB38, RIT1, RAF1, TAB2, MAP4K5, ADRM1, IRAK2, SCRN2, GMPR2, FOSL1, SMG5, ADGRA2, ZNF268, ZMAT2, ATP6V0D2, SLC36A3, LY6K, SHF, HMGA2, SLAIN2, FNIP2, CILP2, TBC1D22A, UNC13C, UBTD2, SRXN1, CAD, CNIH3, NUP160, GPR65, HDAC7, IL1A, TRAM2, LGI2, MRPL44, HIKESHI, CD2AP, EFCAB14, TAX1BP1, MAPKBP1, PPM1F, PLCG2, UFC1, NAB2, PIK3CD, PCBD2, FXR1, LRCH4, PPP1R16A, PROK2, CFAP99, HSD17B1, ZNF189, BIN1, NRDE2, NR4A2, TDP2, PAK1, LRRC25, FANCA, H2BC11, PPP3CC, ARL8B, PRDX2, GINS1, RPS3A, EFHB, SARAF, PSMA3, STARD5, HSP90AB1, CDC37, FHIP2B, NSMCE2, TKT, PSMD12, BLOC1S2, AHI1, SAP30BP, TACC2, CNNM2, HMOX1, PLCB1, IRAG2, NBPF1, KIAA0319L, PLEKHO2, ADD1, ABCA5, PTK2B, USP15, GHITM, CWC25, MRPS6, C2orf42, TTC39B, GCNT4, SMARCC2, RAG2, ENDOV, CREM, HAS3, GNA13, GALNTL6, GPR108, PIK3R6, PNPLA3, LANCL1, SPHK1, PHF1, EHD4, MYD88, EREG, NPLOC4, DSC2, SQSTM1, HSPA6, CEP164, STK36, PRAM1, SAMD8, PPIH, DENND4B, COPE, BRCA2, ATP6V1F, IPO9, SNX3, PDRG1, DDIT4, CNST, TPRG1, ANK1, IMPACT, ATOSA, ZNF677, FAM219A, DNAJB9, TPGS2, ZNF691, PIK3C3, ALKBH4, UBE2H, TRIT1, PIGM, PCDH9, VEGFA, OSER1, UBE3D, GEM, SHPRH, FLVCR1, ME1, FAM53C, KLHL6, ZBTB1, IFNLR1, CMTM8, LMCD1, NSUN3, PTGR1, HEATR5B, SLC38A10, PRKAG2, PANX2, KIF24, ARHGAP1, C1D, RRN3, PNPLA8, PRELID3B, IL21R, PLEKHH1, ZNF554, SRGAP2C, KCNJ2, TUBGCP6, DOP1B, CCDC30, CALU, C15orf40, MT1A, OSTM1, ARMC8, TPD52, CHMP2B, MISFA, ZDHHC24, SPINK1, LIX1L, ATR, LOXL3, NTAQ1, PMPCB, MMS22L, SRGAP2, CSGALNACT2, TNFSF18, MEI1, RHNO1, DNTTIP2, DCAF7, ZNF485, ZNF483, PAM16, YLPM1, BRF2, DUSP4, LGALS3, RILPL2, TNPO1, MTR, FNIP1, HBEGF, HBP1, WDFY2, CLCF1, CRYM, FGD2, NCAPD3, TNFRSF10C, IFT38, PLXNB2, FAM114A1, MPZL1, TMEM161B, PSMB1, CSF2, DZIP1L, DOK3, SNX10, TNRC6B, RREB1, RPS19BP1, NRP2, APEX1, SHOX2, PSMB3, KEAP1, MCM3, TIPARP, BLVRB, SCAMP1, ENTHD1, HOOK3, PGD, ADPRHL1, ZNF529, CDC42EP3, ZNF671, UBR2, TTF2, GALNT18, POPDC3, GTF2F2, CCT3, ZNF222, TMEM45B, EEF2K, YOD1, TMEM167B, HADHA, ARL10, EIF4A3, TIPIN, PSMC6, ANKRD27, EID3, ATG12, COPS2, PCNX3, NLN, ABTB3, ASPH, CUL9, CCDC170, DNAJC18, SNX17, USP38, SPIN1, FRG1, TANGO6, SEM1, SMIM3, LAPTM4B, ARF4, BTBD7, MMP10, ZNF772, CNOT4, H4C9, PELO, SLC30A5, GNAL, FKBP5, HSPA1A, ECHDC3, HMG20A, TANK, TENT5B, NDEL1, TCTN3, BPGM, ECPAS, SLU7, SMAP2, TICRR, PRMT7, RNF227, SLC27A1, ANXA1, LPCAT4, PXDC1, PDCD10, BKGD, SH3TC2, MORC3, STEAP1, GPT2, EPC2, TRAF3, ZDHHC17, RAB3GAP2, RMC1, KTN1, SLC38A2, OSBPL7, ISCA1, SSX2IP, PPP1R15B, CDK5RAP2, VGLL4, CASP8AP2, CEP57, P2RX7, SUGP2, ATP1B3, OAZ1, TEDC2, FICD, EIF3I, FTL, GSTP1, LIMS2, BTN3A3, URB1, FAM177A1, NEDD4L, ERLIN1, GPBP1, ZNF862, IKZF1, UBA52, GCNT1, SPAG8, RNF26, FCAR, PRRT3, PIK3AP1, AKIP1, FBF1, CDS2, MPC2, TPPP, STYX, ETFDH, CFLAR, TTC1, RELT, TNF, PPP1R21, HSPA1B, BFSP1, B3GNT5, PYCR3, NEU1, DIPK1A, H3-3B, RPL41, IFTAP, RASA1, TBC1D7, ZC3H12D, SKP2, CYP1A1, SUCLG1, TENT5C, SNAI1, TRPS1, GCLM, AK8, AKR1C1, RPS20, STARD13, UQCRC1, PSMC2, C1orf52, TBC1D32, TATDN1, XBP1, GADD45B, DNAJB4, PPA2, IER3, KLHL28, PTAFR, CMKLR1, MED4, CSK, IMPA1, PDCL, VMAC, EFHC1, GFPT1, EIF1, ERMAP, MRPL50, TAF1C, INKA2, CES2, ANXA5, KANSL1L, UQCRC2, NPAS2, COX6C, GATA2, ZNF641, RSAD2, IKBKB, PIM1, CASP2, SDHB, ZFP37, NPPC, PGM3, USP16, AHSA1, RNF13, UBL5, NKX3-1, TMEM38B, LBR, MYO1F, RC3H1, TBC1D14, DLD, PFDN5, GIMAP7, TXN, CASP4, RPS13, CXCR5, PSMD14, LIF, DDHD1, EEF2KMT, SKP1, FN3KRP, SLTM, NOP56, IL6ST, CD274, CCDC59, GPATCH3, CABP7, SEMA6B, BCL2L13, PGBD5, STRN, SLC9B1, ACBD3, ACOT13, EGLN3, SNX5, HVCN1, RPL19, HGD, SMOX, ARRDC1, RPL36AL, STUM, HADHB, SLC3A2, OSBPL3, PCYOX1L, ELOC, GPR18, METTL3, MAP1A, ZSCAN5A, ALDH3B1, SLC16A5, TMEM135, SIGLEC9, EIF1B, GIMAP1, COG5, PFDN1, LACTB2, NSRP1, DDX43, DNAH3, HSPA13, ZNF143, LRRC45, FTCD, TALDO1, CHRNG, RAE1, OST4, SLC45A4, BARD1, KNOP1, MED22, SLC15A5, ZBTB14, TMEM116, ZNF585A, CNTLN, LYRM4, LAMA5, ARMC7, QNG1, CHORDC1, HHEX, DNAJA4, BRPF1, MLLT11, UBN1, GCSAML, ATF4, ADAP2, CHST10, EPS15L1, TK2, IL1B, NUP93, ZNF621, HINT1, GABARAPL2, CPEB4, PPP2R3C, HECW2, ABHD3, ARC, RNF185, DOCK8, SAMD14, ANKFY1, TET2, CREB5, HSPA12A, NBPF14, ABTB2, ZFP30, IL36B, STOX2, SPDYE2, CD1D, ETV5, SRP54, CIRSR, CRY1, TXNRD3, MMACHC, DNAJA1, NEK3, IKBIP, ASTE1, HUS1, FGFR1OP2, MSH2, ETS2, KANSL2, TTC32, MMP1, DIPK2A, SSR2, SPEF2, ACTN2, BORCS5, MYNN, MBOAT4, ATP6V1H, JMJD6, IFT70A, UNKL, MBOAT1, FKBP4, HIGD1A, KGD4, LPXN, CCT8, DHDH, GPAM, MAFG, MIEN1, MCM4, CAPN3, PIGQ, UQCRH, ZNF888, MAP1LC3B, ACTL6A, SH2B3, CHIC2, CD109, TIAM2, TRANK1, DCUN1D1, SECISBP2, PAXIP1, ARL6IP1, ZNF800, ERO1B, SEC61G, ZNF654, WASF1, STK17A, COXFA4, ZDHHC12, GTF2B, EMC3, SIRT7, ATP6V0B, UBE2D2, DCTN6, CKAP2, SNAPC2, TTI1, NDUFB4, HSDL2, RCHY1, MYL12B, CACFD1, NAPEPLD, RIOK3, H2AC6, INTS2, ANGPTL4, GTPBP3, H2BC4, TRIM66, TCEANC2, DAPP1, CXCL2, SEPHS2, TCTA, FAM124B, CLDND1, BLTP3B, BNIP3L, ARID3B, SELENOK, WDR81, SCYL2, IL36G, ATRIP, NFE2L2, SVBP, PSMA6, MSTO1, UBTF, HIRIP3, QSER1, ARRB1, DEPDC5, C19orf25, YPEL5, RGS19, PSRC1, CUL7, MAD2L1BP, SMAP1, NANS, PSTPIP1, GOLPH3L, TBC1D15, SH3BP2, LARP4, ZNF213, CRYBG1, RAB5IF, CDC5L, LYRM1, TEP1, UBAP1, PSMG4, NOD1, DOP1A, ZBTB9, ATP6V1E1, SBDS, BLCAP, ABHD17B, STX6, PSMD11, SERTAD1, CMC2, TP53BP1, ADM, POLE4, MRPL47, TMPO, TENT5A, ARHGAP30, GADD45A, CDKN1C, DNAJC3, MARS2, GIPR, MAFK, H3C6, DNAJB12, MARCHF6, KBTBD6, ZNF267, SLC7A11, ZFAND2A, TXNL1, SNRPD2, TMEM106A, ACOT11, METAP2, TCTN2, PYCARD, RCCD1, GMIP, C11orf58, ZNF365, PDE6B, RABL2A, NLRX1, UQCC3, LRRC8E, HAGHL, RAB3IP, CHCHD2, TPI1, MED13, PRDX1, MRI1, H1-2, ARID5A, ANAPC7, KBTBD7, ADM2, TRIM39, TAOK2, OCIAD1, PSMB7, WDR77, CKS2, TSPAN14, TOX2, KIAA0232, RAB3D, ZNF281, TMCO1, RHOBTB2, TMEM217, BAG3, ODR4, HSPE1, MAPK6, NDE1, GTF2H1, RECQL5, LRG1, NUFIP2, SPRY2, PFDN2, ATP6V0E1, MRPL17, PSMB5, GABARAPL1, PSMB2, DOLK, RAB2A, SBK3, RABL2B, WDR3, SLC39A8, SLCO4A1, FXR2, SNX16, PNKD, TGFBI, ITGB3, ADGRE5, SETD1B, TIFAB, ATF7IP2, MOV10, ZFAND6, LOC102724023, OCSTAMP, SLF2, CWF19L1, EIF2AK3, ZNF561, ZNF783, RECQL4, LIN54, PYCR2, RLF, PSMC1, UBC, ITPRIPL1, NCSTN, TRAF3IP3, BACH1, RSRC2, ATP6V1D, CCDC78, C2CD5, ARHGAP25, ZEB2, KCNE1, ERRFI1, ARID1A, ANKRD1, SMU1, PUS7, MAP1LC3B2, STAT6, MZT2A, SAP18, AGBL5, TMEM59, CEBPZ, NPM1, POU2F2, DHX57, GAPDH, LIMD2, SDF2, CARD14, KIF1B, RHEB, RABGEF1, GLRX3, PTPN18, TMEM43, ADRA2B, ABCB5, CCDC93, NDOR1, EIF5, CLEC2B, SMC6, STX3, KANSL3, PTGS2, TVP23B, SCLT1, ZNF710, PRKCH, KCTD20, CDC42SE1, GPRIN3, KCMF1, VMP1, PLA2G4C, H4C3, JPT1, MKLN1, THTPA, UCK2, DNMT1, MT1M, DDX42, OSGIN1, ASB2, CAMTA1, ST8SIA4, TRAF2, CYB5R4, LEKR1, INSIG1, USP12, SLC12A8, MTHFD2L, TMEM70, PNLIPRP3, ELAC1, RABGAP1L, NDUFS5, MSH6, BTBD19, IDH3B, FRMD4A, ZFP62, CTDSP2, TMPRSS5, JSRP1, TNFRSF1A, LYRM2, MT2A, ADK, RPS27, PPP1R11, GPR39, ZNF577, RAB11FIP1, ADAT1, CCL3L3, TRAPPC2B, ZNF33B, NSMAF, POR, SENP5, ELP4, FRMD6, AP3M2, DPYSL2, PPP6R3, MT1X, ZFP90, ANKUB1, RPL21, KLHL21, PPIF, PSMA1, H2BC5, AMZ2, USP14, SGSM1, TNFSF14, MBLAC2, ZFAND5, PSMB8, PSKH1, MEF2C, SGCG, FLI1, TRIM5, SIGLEC14, CLN6, UBE2D3, ATAD5, SLC17A5, PIGW, ALDH1B1, NAA60, CDC25A, SEC61B, AIFM2, TRIM16, TRIP10, XPC, H6PD, AFF4, PLCD1, TSEN15, TNRC18, EPHB1, PANK1, CDK7, IFRD1, TFPI, STK3, FAH, SNX9, SDHAF2, FCRL6, DUS2, ADCY7, STK40, LBH, UNG, ARHGEF10L, RCAN1, NECAB2, GARS1, PSMB4, B3GALNT2, PLEKHA2, NSD1, AGO2, VCP, SMYD3, CEP192, ZBTB43, FAM186B, SPDYE2B, BAMBI, RPL9, GLS, MPHOSPH9, KBTBD8, NOAZFP, PIGS, CLEC17A, RAB18, HRH2, ATP8B1, GIMAP6, DNAJC6, PKN3, ZNF253, RAD51D, SH3BP4, NUDT19, PSMD2, RBL1, C1orf21, PSMD7, INPP5D, SLC19A2, RTN3, GFI1B, GSTM3, TOX4, CEP20, KLHDC10, RNMT, F2RL2, CMTM7, MTSS1, MYBBP1A, HMGXB3, ACADS, SNRPB2, C21orf58, POLM, TONSL, CEBPG, ACP6, MRM1, EGFL7, SNX20, UFD1, PPP1R12A, SEC62, CGGBP1, DGKG, DNAJC8, CSRNP1, HACD2, DHODH, PHF5A, URB2, STON2, CCL3, UBE2D1, PAIP2, ST3GAL5, CNBP, GSR, CTNND2, TXNRD1, PSMA2, ADGRF3, MAML2, HAVCR1, DNAAF1, NRDC, DPYSL3, TBC1D4, CBX6, IL10RB, EIF2S2, PLRG1, GOLGA4, AKR1B1, FAM161B, PDK1, LRRC3, SRGN, SUOX, WDR35, DRC8, TSGA10, EIF2A, DUSP1, ROM1, OXER1, MAFB, ZNF248, PDP1, WAC, BCS1L, SNW1, GBE1, DYRK3, TCTN1, IFI16, PPP1R15A, S100Z, COX6B1, PTH2R, EXOC8, ARRDC4, MT1E, ACAD10, ABL1, BCL9L, PCSK7, PHACTR1, ENO2, CYSTM1, RABGGTB, ATP6V1G1, CCDC80, HSPH1, LBHD1, TSEN2, FBXO30, CCNK, NQO2, PSMA7, KLHL8, OLFML2B, DNAJC2, COX17, CHAC1, C17orf67, LAIR1, CTNNBL1, KDM3B, RIN2, IP6K2, EDEM2, CAPS, MRNIP, ANKRD12, CRYAB, PCMTD2, MCRIP2, FBXO4, CSNK2A1, DUSP7, ATG5, LILRB2, JADE1, FAU, TUBD1, RSL24D1, PCSK5, EXTL3, HSP90AA1, PSMC5, CCDC134, SPTBN4, FCHO2, ZBTB2, SH3BP5, NOSIP, TRMT112, CDKN1A, TNFSF9, EPC1, ALAS1, FASTKD5, VAMP1, TARS1, RNF24, RORA, GPATCH2L, GAPDHS, IFT74, MRPL32, CLDN14, BANP, CCDC77, DNAJC5B, PSMA4, TRIM38, SIMC1, SF3B6, BUD31, RB1CC1, ABCC10, CYTH4, GABPB1, H2BC12, KLHL42, CPSF1, TMEM123, NR3C1, MARK3, P4HA2, FAM171B, CEBPZOS, TBK1, PTRH1, SOD1, CSTB, UBE2V2, DDIT3, SRP14, NEK6, GLG1, KY, PAQR8, PDCD11, GPRC5C, ZC3H7B, PPP2CA, KLHL32, CCL20, CCDC121, DNAJB1, ABI1, SLA2, TEX10, TPT1, TBC1D23, TRIAP1, POMP, SETMAR, ZNF786, VAPA, BRAT1, STPG1, PLCE1, MAGOH, UBA6, PCGF5, SERPINB2, GOLIM4, RBM7, RNF144A, CXCL8, FCHO1, PDK2, EMC2, DPH3, B3GNT7, TSPAN13, HAUS5, OTULINL, NLE1, VDR, KLF3, BNIP3, NQO1, NOP16, RARG, CCDC117, LRRCC1, COQ10B, AKR1B10, ZNF195, NR2C2AP, HTRA3, TAF2, RPL24, RBM48, CAB39L, CBX8

Column: 2506586.f1.xlsx-S13-Unnamed_12; 2506586.f1.xlsx-S13-Unnamed_13; 2506586.f2.pdf-37-Unnamed_13
Genes (32): ST8SIA1, PREX2, PDE5A, TYRP1, ZC3H12C, SIPA1L1, CCDC68, LCA5, SERP1, SOX17, ACTN4, RASGRF2, ATXN7L3B, GRID2, INSM2, WASHC3, RIMS2, KITLG, AHI1, B3GALT2, KCTD3, SRC, CD200R1L, ANXA1, CLDN1, PRKCH, EPB41L4A, MICU2, NMBR, BCHE, GRM1, SCFD1

Column: 2506586.f2.pdf-2-EREG
Genes (84): INPP5K, FKBP4, HINFP, CLCF1, ZBTB2, ARHGAP20, MT1H, TPD52, NREP, ORC6, GRHL1, AKR7A3, BCL9L, ERCC6, NDP, SERPINB2, CDC42EP4, BTG2, GALNT18, CDCA7L, SLC19A2, C1orf115, KCTD15, RARG, ZNF362, MT2A, POLH, LPAR3, SPSB3, RAB29, BCL11A, LRG1, EEIG2, IL1A, MACIR, CXCR5, RAD51, SSBP2, RHOBTB1, FCAR, ASB2, CAVIN1, PLA2G4A, PIF1, MT1A, CREB5, LINC02798, ARHGAP25, MT1M, CNKSR3, PRRG4, GPR35, SHF, TNF, MT1G, RNF24, CYP1A1, FBXL20, ASB13, KLHL11, THBD, SAMD10, RAB38, GPR68, CYP1B1, MT1E, MT1X, LHFPL6, GPR65, GAB1, CRYBG3, SLC38A1, TERF2IP, ZFP36L2, ZC3HAV1L, PAQR8, ABTB2, SS18, LPAR2, MT1F, DNAH11, PRMT9, PTGS2, SOX4

Column: 2506586.f2.pdf-5-GALNT18
Genes (19): EVI5, SLC17A5, LRG1, PDLIM2, MAP1LC3B, STAG3, SERPINB2, GARRE1, ATP6V1H, NQO1, LPAR2, GPR68, TIMP2, HGD, CDKN1A, CHMP4C, EREG, TRIM39, DIPK1A

Column: 2506586.f2.pdf-6-TDP2
Genes (95): COX17, NUFIP2, ANXA1, RPS20, PHACTR1, ATP6V0E1, RPS19BP1, GALNT18, ZNF800, H2BC11, OSER1, EREG, CREB5, PSMC6, NSMCE2, CYP1A1, HBEGF, TXN, RPL36AL, C2CD5, CHMP5, TMEM59, MYL12B, DDIT4, NDE1, CDKN1A, HSPA6, TNFSF9, RIT1, BPGM, DUSP4, AIFM2, LRG1, CFAP99, UFC1, TRIM16, HAVCR1, FRG1, ABTB2, CCDC30, IL1A, CCL20, INTS2, IL10RB, CDKN1C, ARRDC4, EIF1B, RILPL2, NQO1, CRYM, CES2, CUL9, CLDND1, CASP4, PPA2, YPEL5, GCLM, USP16, IFT38, PKN3, UBE3D, ATF4, TBC1D15, PRDX1, NCAPD3, GABARAPL2, ADM, SNX9, VAMP1, ETS2, SRXN1, RAD51D, CCDC93, GSTM3, FAM124B, AKR1B10, MT1G, PSMA3, RNF13, TUBGCP6, MEI1, UBE2D1, SIGLEC9, SNRPD2, TRIM5, SDHB, LANCL1, IER3, URB2, DPYSL3, FCAR, MT1X, PIK3CD, KCTD20, ANKRD27

Column: 2506586.f2.pdf-7-ZFAND2A
Genes (98): EMC3, FAM161B, HSPA1B, CILP2, MT1A, PXDC1, BCS1L, BNIP3, CEBPZ, ZFP90, TIAM2, SKP2, MAP1LC3B2, CSRNP1, HSDL2, MYBBP1A, RRN3, ATP6V1F, BCL9L, IL36B, SUCLG1, DDHD1, MTHFD2L, LOXL3, ABCB5, TXNRD1, CCL3, DUS2, SHF, SLTM, TALDO1, CEP164, TBCA, DHX57, HDAC7, POU2F2, DENND4B, TMEM135, LOC102723475, HUS1, TIPARP, MPC2, ATP6V1G1, POMP, HINT1, MT2A, WAC, NDOR1, RAB3GAP2, PPP2R3C, BRCA2, SNW1, TBC1D7, SSX2IP, GBE1, ADK, CYTH4, H2AC6, PCSK7, PHF1, SOD1, SERTAD1, TNPO1, ZNF710, VGLL4, OSGIN1, NSUN3, IKBKB, SEM1, DEPDC5, DIPK2A, MMACHC, HTRA3, PSRC1, SKP1, PTH2R, OCIAD1, DNTTIP2, ANKFY1, TMPO, KTN1, CAMTA1, ZNF485, BANP, PELO, H2BC4, RAB3D, DHODH, H3C6, ZNF691, ARHGAP25, FLI1, CRYAB, INPP5K, P4HA2, PNPLA8, CXCR5, CYSTM1

Column: 2506586.f2.pdf-8-ARID5A
Genes (98): C1orf21, SMYD3, ERRFI1, COX6B1, ANAPC7, ZNF772, KCMF1, ERMAP, PSMA4, PLEKHO2, TNRC18, RABL2B, TRIM66, ARHGAP1, CDC42SE1, OSTM1, RAB18, AGBL5, MTR, CAD, FTCD, EPC2, TNFSF18, SPIN1, IRAK2, LRRC3, UBL5, HGD, SVBP, BLVRB, SLC15A5, CPSF1, ANGPTL4, DNAJB1, USP38, HRH2, RTN3, ABCA5, NOAZFP, NDUFS5, GCNT1, SERPINB2, MRPL17, CYB5R4, GFI1B, TPT1, PANK3, LRRC8E, TXNL1, UBAP1, TMCO1, SEC61B, ZNF143, MSH6, TNF, NOP56, MRNIP, PGBD5, DNAJC18, PIM1, COXFA4, CDC42EP3, SDF2, INKA2, PFDN2, ZBTB1, HMOX1, CDK5RAP2, LBH, RIN2, TICRR, MLLT11, C1D, STK17A, MMP1, KIF24, ARL10, ST3GAL5, SPTBN4, TRIT1, MZT2A, ALDOA, IFTAP, HSPA1A, KLHL6, PSMA6, XPC, MMS22L, NACA, CMC2, TMEM70, FRMD6, RECQL5, COPS5, CDC25A, CCL3L3, PTPN18, SBDS

Column: 2506586.f2.pdf-9-SEC61G
Genes (98): FLCN, MT1E, TFPI, RELT, KIF1B, PPP1R15B, SQSTM1, ZFP30, TBC1D14, RB1CC1, CEP192, TRAF2, COPE, MED4, CHIC2, RAB38, AKR1C1, EID3, SBK3, ZNF888, DDX42, SARAF, PSMC2, DNAJB4, LMCD1, CRY1, UNC13C, MTSS1, CAMKK2, FAH, PSMB7, IKZF1, IL21R, FRMD4A, FAM114A1, EEF2K, MAGOH, SH3BP2, OXER1, TAX1BP1, ANXA5, STARD3NL, STYX, SEC62, SLC12A8, TSEN15, MORC3, EGLN3, NPLOC4, MKLN1, URB1, PCGF5, NLE1, SSR2, RNF24, SNAPC2, GATA2, SLC38A2, PKMYT1, STOX2, ALAS1, DNAH3, CLCF1, SLC7A11, ANKRD12, NEU1, FTL, RNF227, SIGLEC14, EGF, VEGFA, ST8SIA4, PIGS, CWF19L1, COQ10B, DCTN6, ABTB3, FBF1, ZNF671, LPXN, GMPR2, AGO2, FAM177A1, SRP14, ADGRE5, ADM2, PROK2, RSL24D1, ACP6, NBPF1, TSPAN13, SLC3A2, E2F6, TVP23B, RPS13, MOV10, CCDC88C, PLXNB2

Column: 2506586.f2.pdf-10-EHD4
Genes (98): ZFAND5, NSMAF, CIRSR, SEMA6B, FBXO30, IP6K2, ZC3H12D, NECAB2, ZNF281, LIF, DNAJA1, MAFB, NBPF14, FGFR1OP2, PPP1R21, IL6ST, TRAF3, ARMC7, ALDH3B1, WASF1, RCAN1, CBX8, SIRT7, THTPA, PPM1F, C21orf58, PPP2CA, USP12, GOLPH3L, UQCRH, POLE4, LYRM2, HAGHL, CDC5L, MYNN, C1orf52, MPHOSPH9, ABL1, STX6, CDK7, PIGM, LGI2, TFEC, KEAP1, OCSTAMP, NRDC, STK3, RLF, NUP160, STON2, ATP6V1C1, ATP8B1, NDEL1, FNIP2, TANK, STK36, PDRG1, CKS2, TOX2, PSMD14, FANCA, AKR1B1, MAFG, GCNT4, UBE2D3, FAM171B, EPHB1, PIGW, PSMD12, CSTB, JPT1, FXR2, KLHL32, ARHGAP30, NUP93, SPHK1, NSRP1, ATRIP, GABPB1, DPYSL2, SLC36A3, SRGN, RABL2A, CASP2, XRCC5, PRAM1, PDCL, PCNX3, RPL24, LYRM4, MYO1F, CEP57, JADE1, CFLAR, USP15, H6PD, EIF1, NQO2

Column: 2506586.f2.pdf-11-TANGO6
Genes (98): GOLGA4, PLRG1, ECPAS, NEK3, C11orf58, SAMD8, PFDN1, PMPCB, RORA, OSBPL7, C15orf40, GAPDH, ZNF641, RCHY1, PLA2G4C, GPR18, ATP6V1D, EFHB, HMGA2, GLRX3, GALNTL6, BARD1, ALDH1B1, NAB2, CMTM8, PNLIPRP3, TONSL, SRP54, RASA1, CHMP2B, PAIP2, BAMBI, NOSIP, ITPRIPL1, TCTN1, GMIP, TRIP10, CHORDC1, MRPL50, KANSL3, BRF2, DNAJB9, PRELID3B, TSGA10, ATG12, SMIM3, MSTO1, ARID3B, ME1, ABCC10, PPIF, COPS2, ABHD3, LACTB2, RHOBTB2, HBP1, TBC1D32, ATG5, EIF5, MRI1, ACTN2, KNOP1, APOBR, STPG1, PYCR3, ATP6V1E1, CCDC121, ATAD5, ARL8B, PNKD, PLEKHM1, ETFDH, SMAP2, PHF5A, GIMAP7, CCDC170, CDS2, CASP8AP2, COG5, PPP1R15A, LYPD1, HIRIP3, SGSM1, SLC30A5, DNAJC6, ATP6V1H, KGD4, CAPN3, TTC1, BIN1, FKBP4, ZNF222, SEPHS2, SIVA1, ADAT1, AFF4, ACOT11, DNAJA4

Column: 2506586.f2.pdf-12-RAB3IP
Genes (98): ARID1A, FCHO1, FCRL6, PTGS2, LRP12, ZDHHC12, TARS1, LBHD1, KBTBD8, TTC32, EPC1, GLG1, MRM1, ANKUB1, BRPF1, CHCHD2, ADGRA2, RBM48, PSMB4, SLCO4A1, LRCH4, PLEKHH1, DUSP1, AP3M2, IFI16, SPRY2, SPAG8, H4C3, SETD1B, ERO1B, SELENOK, SPINK1, PANX2, IFT74, VDR, FN3KRP, DCAF7, ANK1, MMADHC, MAP1LC3B, SPEF2, CPEB4, SLC39A8, MRPL47, ARRDC1, SLC19A2, CACFD1, ELP4, WDR3, RGS19, AHI1, HMGXB3, MAPK6, ASB2, NTAQ1, NFE2L2, UBE2K, TEX10, TATDN1, TCEANC2, AKIP1, DNAJB12, PDCD11, SNX16, CKAP2, UBC, LAIR1, OST4, KBTBD7, BTF3, GIPR, HSPH1, SMG5, CCDC117, SHOX2, ZEB2, GTF2B, ZNF577, TRIAP1, BLTP3B, TTF2, ISCA1, TMEM45B, EMC2, ANKRD1, VMAC, MISFA, ZSCAN5A, PSMB5, SLC45A4, GEM, ZNF267, HSPA9, NLRX1, GSTP1, UNG, SUGP2, TRANK1

Column: 2506586.f2.pdf-13-ZNF862
Genes (97): ZNF654, PSTPIP1, KLF7, SLAIN2, CARD14, TCTA, SAP18, FCHO2, SUPT7L, RECQL4, OSBPL3, MIEN1, MARCHF6, PSMG4, IFT70A, MEF2C, GADD45A, GPR39, SCYL2, ATP6V0D2, ARF4, UBTF, TCTN3, F2RL2, ZNF365, ACOT13, DNAJC2, PRMT7, SNX17, INSIG1, CCNK, GTF2H1, TENT5C, SNX3, PLCB1, CEBPG, DIPK1A, PPP1R11, FAM219A, PSMA1, MMP10, H3-3B, HHEX, LIN54, ARHGEF10L, PDCD6IP, RCCD1, IL36G, KLHL21, GHITM, HSPE1, KLHL28, PAQR8, GIMAP1, MBOAT1, UBE2D2, TMEM167B, PAM16, FXR1, PPP3CC, LOC102724023, NR3C1, ERLIN1, IL1B, YLPM1, EFCAB14, SLC9B1, GABARAPL1, TMEM43, RABGGTB, ZNF253, TNFRSF10C, KY, TET2, ZNF195, TPGS2, BAG3, UBR2, ALKBH4, NAPEPLD, LYRM1, UFD1, GPR65, BNIP3L, NDUFB4, WDR35, PIGQ, PSMD6, CEP20, PRDX2, ELOC, BCL2L13, HAUS5, TPI1, TOX4, TSPAN14, DNMT1

Column: 2506586.f2.pdf-14-CDC37
Genes (98): MAML2, ZNF786, MBLAC2, TRAF3IP3, PSMD2, STARD13, SNX5, KLF3, STRN, GPRC5C, TPRG1, GIMAP6, TUBD1, SMAP1, TENT5A, RHEB, DNAJC5B, DPH3, STAT6, PRRT3, ZNF677, ADAP2, ASTE1, HAS3, P2RX7, HADHB, HACD2, RNF185, FHIP2B, UBE2H, S100Z, DGKG, DOCK8, ATF7IP2, ACBD3, TEP1, TIPIN, BUD31, GPBP1, POR, EIF2A, LTAP1, FGD2, ENO2, GCSAML, CSGALNACT2, RAB2A, PRKCH, TCTN2, CCT8, PYCARD, PLEKHA2, CLEC12A, NPPC, PTK2B, CUL7, PCDH9, GPX4, RARG, PCSK5, RABGEF1, PPP6R3, PYCR2, MARS2, ADD1, RBM7, SDHAF2, DHDH, ENTHD1, CCDC200, CLEC2B, NOP16, CNIH1, NCSTN, OLFML2B, CCDC134, DAPP1, MAD2L1BP, STUM, KANSL2, ADPRHL1, VCP, EIF4A3, ZBTB43, TTC39B, MGST1, MRPL27, TTI1, CCDC77, SF3B6, SLC17A5, DYRK3, INPP5D, PSMA7, PANK1, SYF2, TIFAB, NR2C2AP

Column: 2506586.f2.pdf-15-ELAC1
Genes (98): SUGT1, PGM3, TSEN2, POLM, KBTBD6, LPCAT4, BTN3A3, IMPA1, WDR81, PCBD2, SCRN2, SNAI1, MED13, DDX43, PSMB2, CNIH3, GTF2F2, EXOC8, NUDT19, CHRNG, TRIM39, C2orf42, AMZ2, UCK2, ACTL6A, RPS3A, PLCG2, HOOK3, NEDD4L, PGD, LARP4, MAPKBP1, PSMA2, DOLK, RSRC2, PFDN5, ATOSA, UQCRC2, RPL41, SPDYE2, CCDC80, CD109, RAB5IF, PAK1, KLHL8, IRAG2, ROM1, FBXO4, SECISBP2, SENP5, TACC2, MCRIP2, CRYBG1, GARS1, NRDE2, METTL3, GPRIN3, ITGB3, MRPS6, GPATCH3, KANSL1L, HSD17B1, NPAS2, BABAM2, CAB39L, ARL6IP1, RHNO1, PNPLA3, NPM1, CSF2, MCM4, SNRPB2, SLU7, RC3H1, RSAD2, METAP2, SCLT1, PUS7, EIF3E, SH3BP4, VAPA, FLVCR1, C19orf25, EGFL7, PSMC1, KCNJ2, RAG2, PLEKHG4, GSR, ZFP37, SMU1, BRAT1, LEKR1, CNST, BTBD19, JSRP1, DOP1A, C17orf67

Column: 2506586.f2.pdf-16-ZNF585A
Genes (98): GADD45B, MARK3, H4C9, PAXIP1, UBTD2, MRPL44, IFRD1, MSH2, KLHDC10, HIGD1A, B3GNT7, ZDHHC17, RPS27, ATP1B3, AK8, BRK1, UBA6, RPL9, ATP6V0B, BACH1, CNTLN, LAMA5, QNG1, ADCY7, BKGD, SAP30BP, ZBTB9, FKBP5, ECHDC3, TEDC2, NLN, ZNF33B, PSMD11, SRGAP2C, CD274, RNF26, PCMTD2, ZDHHC24, PDP1, TAOK2, SH2B3, CCDC78, SCAMP1, CCDC59, JMJD6, STARD5, PDK1, EIF2S2, UBE2V2, LY6K, TAB2, CTDSP2, LBR, NR4A2, GNA13, HECW2, CBX6, KIAA0319L, STX3, CXCL8, EEF2KMT, CLEC17A, CMKLR1, SETMAR, LGALS3, KCNE1, SH3TC2, FAM53C, OTULINL, MCM3, MPZL1, WDFY2, TK2, TMEM38B, ADGRF3, MT1M, CREM, RBL1, CHAC1, RNF144A, PSMC5, ZFP62, LIMS2, CNNM2, TRPS1, NKX3-1, HAUS8, FOSL1, LIX1L, SPDYE2B, NEK6, IPO9, ZNF621, SLA2, B3GALNT2, ACADS, CEBPZOS, ABHD17B

Column: 2506586.f2.pdf-17-TMEM116
Genes (98): ARRB1, GAPDHS, OAZ1, TMEM217, CSNK2A1, ZNF268, DOK3, RAF1, SLC16A5, GABRR2, TBC1D4, HSPA12A, RNMT, FNIP1, ZBTB14, EPS15L1, TBC1D23, TXNRD3, TKT, BFSP1, SMARCC2, SRGAP2, ZFAND6, ATR, H1-2, NSD1, TMEM161B, SHPRH, CGGBP1, TRAM2, FAU, TMPRSS5, SMOX, RAB11FIP1, MRPL32, CTNNBL1, TAF1C, DCUN1D1, ZMAT2, DLD, ADRA2B, ZNF561, TBC1D22A, CXCL2, UNKL, TNRC6B, KIAA0232, LAPTM4B, BORCS5, PXMP4, FAM186B, CSK, UBA52, GPAM, SNX20, STK40, B3GNT5, TENT5B, BLOC1S2, EFHC1, IMPACT, EIF3L, HIKESHI, ADRM1, MYD88, HSPA13, HSP90AB1, AHSA1, PSMD7, EDEM2, HVCN1, ZNF213, PLCE1, ARC, ZNF483, HADHA, H2BC5, DDIT3, SMC6, FAAP100, GPR108, HSP90AA1, PIK3R6, ETV5, CHST10, RMC1, TIMP3, XBP1, STEAP1, IDH3B, ARMC8, ZNF554, CMTM7, CALU, ZBTB2, TMEM106A, CD1D, ZNF529

Column: 2506586.f2.pdf-18-SNX10
Genes (98): EIF3I, PRKAG2, PPP1R16A, CAPS, UBE2J2, GNAL, DZIP1L, MBOAT4, PLCD1, DNAJC8, ZNF189, CNBP, LRRCC1, RABGAP1L, MAP1A, CABP7, COX6C, PTGR1, BTBD7, GTPBP3, SGCG, TRMT112, TP53BP1, NRP2, PSMB8, CWC25, UQCRC1, RPL19, CCT3, MED22, NANS, CTNND2, SLF2, GINS1, PPP1R12A, VMP1, SLC38A10, SLC27A1, ZC3H7B, EIF2AK3, HEATR5B, LIMD2, SAMD14, CD2AP, FASTKD5, PPIH, MRPS17, EXTL3, DUSP7, UQCC3, YOD1, PTAFR, DNAAF1, UBN1, DSC2, TPPP, SH3BP5, GLS, CNOT4, PIK3AP1, TAF2, MAP4K5, PIK3C3, ENDOV, PDK2, SUOX, FICD, TMEM123, RIOK3, ASPH, TBK1, APEX1, CLN6, ODR4, IFNLR1, GFPT1, FAM32A, PSMB1, QSER1, RREB1, ABI1, ATXN7L1, H2BC12, ACAD10, RPL21, IKBIP, KDM3B, DRC8, TGFBI, PSMB3, GOLIM4, POPDC3, SIMC1, LRRC25, TPD52, LILRB2, HMG20A, TRIM38

Column: 2506586.f2.pdf-19-CLDN14
Genes (23): KLHL42, TRAPPC2B, PDCD10, MAFK, DOP1B, LRRC45, DNAJC3, PDE6B, WDR77, NAA60, PTRH1, USP14, NOD1, RAE1, ZNF783, TNFSF14, GPATCH2L, TNFRSF1A, BLCAP, GPT2, PCYOX1L, ZNF248, PSKH1
